Paper: PMC11976593
Gene lists read by software from the paper's tables and supplementary files (Rummagene). Names were converted to human gene symbols, whatever the organism studied; row order is not kept.

Column: mmc1.xlsx-Drivings2-Unnamed_1
Genes (40): MOB1B, ATP8B4, TYMS, SENP7, UNC80, MAGI3, TENT2, MROH8, CALM1, CARMIL1, NMRK2, TERT, SMUG1, BBOF1, PRPF31, TK1, CDCA4, RFWD3, STN1, TERF2, ATM, CSMD1, RTEL1, DCAF4, UNC13C, DCLK2, LRRC34, PARP1, STMN3, POT1, MPHOSPH6, IFNL2, KRTAP10-4, PROKR2, CD247, ZNF208, PRRC2A, ASB13, CEP295, ATF7IP
